Paper: PMC11939671
Source: Rummagene, which extracts columns of genes from supplementary tables. Genes are given as human symbols even where the study used another organism, and not in the table's order.

Column: antioxidants-14-00323.nxml-Table_1-Gene
Genes (5): ACTB ALDH2 CAT HMOX1 SOD1
